Source: Rummagene, which extracts columns of genes from supplementary tables. Genes are given as human symbols even where the study used another organism, and not in the table's order.

Genes (16): ABL1 ASXL1 BRAF CALR CBL CEBPA CSF3R FLT3 IDH1 JAK2 MPL MYD88 NPM1 SF3B1 SRSF2 U2AF1
Column: pone.0266889.s003.docx-0-Gene_ID
Caption: MA also included four samples, each harboring 23 reference mutations related to myeloid malignancy (**S2 Table**)  Reference mutations of myeloid malignancy.(DOCX)  Click here for additional data file

Paper: PMC9049497
